Paper: PMC6854620
Gene lists read by software from the paper's tables and supplementary files (Rummagene). Names were converted to human gene symbols, whatever the organism studied; row order is not kept.

Column: 12864_2019_6230_MOESM10_ESM.xlsx-Sheet1-Unnamed_1
Caption: and not other cells in brain such as neurons, oligodendrocytes and microglia (Additional file **10**)  Additional file 10: Table S9. Expression of Laminin and Collagen IV genes in both Zheng et al., and Vanlandewijck and He et al
Genes (17): COL4A1, COL4A2, COL4A3, COL4A4, COL4A5, COL4A6, LAMA1, LAMA2, LAMA3, LAMA4, LAMA5, LAMB1, LAMB2, LAMB3, LAMC1, LAMC2, LAMC3
